Gene lists read by software from the paper's tables and supplementary files (Rummagene). Names were converted to human gene symbols, whatever the organism studied; row order is not kept.

Genes (10): ABCA7, APOE, BIN1, CD2AP, CD33, CLU, CR1, EPHA1, MS4A4A, PICALM
Column: v1.xml-Table_1-NearestGene

Paper: PMC4314944
